Paper: PMC5115891 (part 2 of 2)
Gene lists read by software from the paper's tables and supplementary files (Rummagene). Names were converted to human gene symbols, whatever the organism studied; row order is not kept.

Column: aging-08-2324-s003.xls-24down-00604_Glycosphingolipid_biosynthesis_-_ganglio_series_19; aging-08-2324-s003.xls-48down-00604_Glycosphingolipid_biosynthesis_-_ganglio_series_19
Caption: are co-regulated in each of the above-mentioned 376 pathways. The details are shown in **Table S-2**
Genes (12): TCF12, MAF, NFE2, MEF2A, MYOD1, BACH2, STAT1, SRY, LHX3, CRX, CDC5L, TF

Column: aging-08-2324-s003.xls-24down-00900_Terpenoid_backbone_biosynthesis_26
Caption: are co-regulated in each of the above-mentioned 376 pathways. The details are shown in **Table S-2**
Genes (16): ELK1, STAT5B, TEF, GLI1, CEBPA, ATF3, ESRRA, TF, FOXM1, MSX1, TP53, POU6F1, ETV4, TBP, ATF4, TCF12

Column: aging-08-2324-s003.xls-24down-03010_Ribosome_18
Caption: are co-regulated in each of the above-mentioned 376 pathways. The details are shown in **Table S-2**
Genes (13): STAT3, TTF1, SMAD3, GC, SREBF1, ELK1, TEAD2, TF, TCF3, E2F1, ZNF143, ATF3, ETV4

Column: aging-08-2324-s003.xls-24down-04010_MAPK_signaling_pathway_21
Caption: are co-regulated in each of the above-mentioned 376 pathways. The details are shown in **Table S-2**
Genes (12): PPARA, EGR1, STAT5A, TF, EGR4, ZIC3, HSF2, SPZ1, STAT6, STAT1, GATA4, FOXL1

Column: aging-08-2324-s003.xls-24down-04020_Calcium_signaling_pathway_31
Caption: are co-regulated in each of the above-mentioned 376 pathways. The details are shown in **Table S-2**
Genes (19): TF, TTF1, SF1, SMAD4, SMAD3, PAX4, ZIC3, SREBF1, EGR3, RFX1, SOAT1, ETV4, PLXNA2, NF1, ZBTB6, USP7, REST, PAX9, TCF12

Column: aging-08-2324-s003.xls-24down-04062_Chemokine_signaling_pathway_24
Caption: are co-regulated in each of the above-mentioned 376 pathways. The details are shown in **Table S-2**
Genes (13): HOXA4, STAT6, PITX2, TF, PAX6, PAX3, IRF1, GUCY2D, ZBTB14, STAT5B, HNF4A, SRY, MAF

Column: aging-08-2324-s003.xls-24down-04144_Endocytosis_32
Caption: are co-regulated in each of the above-mentioned 376 pathways. The details are shown in **Table S-2**
Genes (19): SOAT1, MYOD1, PPARG, HLF, REST, TF, IL6, GATA1, GATA2, NFIL3, NKX3-1, HSF2, USP7, EN1, SP1, SMAD3, HSF1, SRY, PAX4

Column: aging-08-2324-s003.xls-24down-04310_Wnt_signaling_pathway_35
Caption: are co-regulated in each of the above-mentioned 376 pathways. The details are shown in **Table S-2**
Genes (22): MAZ, NKX2-1, CRX, HOXA3, STAT3, ZNF219, LEF1, ZBTB14, ZNF384, TCF4, GZF1, RFX1, STAT6, AR, ATF1, TF, PITX2, GATA2, REPIN1, PAX4, NR1H4, TCF12

Column: aging-08-2324-s003.xls-24down-04320_Dorso-ventral_axis_formation_24; aging-08-2324-s003.xls-48down-04320_Dorso-ventral_axis_formation_24
Caption: are co-regulated in each of the above-mentioned 376 pathways. The details are shown in **Table S-2**
Genes (15): TP53, ZIC1, WT1, ZIC3, TBP, PAX4, TEF, NKX3-1, STAT4, TF, TCF12, HOXA4, POU3F2, ESRRA, PAX5

Column: aging-08-2324-s003.xls-24down-04340_Hedgehog_signaling_pathway_33
Caption: are co-regulated in each of the above-mentioned 376 pathways. The details are shown in **Table S-2**
Genes (21): AIRE, GZF1, NKX2-1, ARID5B, USP7, ZNF350, ZBTB14, FOXO1, LEF1, STAT6, TF, ZNF384, DR1, SOX5, PITX2, CRX, PBX1, FOXL1, PLXNA2, GATA2, MYOD1

Column: aging-08-2324-s003.xls-24down-04380_Osteoclast_differentiation_30
Caption: are co-regulated in each of the above-mentioned 376 pathways. The details are shown in **Table S-2**
Genes (18): ZIC1, MTF1, TRIM63, ELF1, PLXNA2, PPARA, RFX1, STAT1, ZIC3, DBP, ATF4, TAL1, SOAT1, HMGA1, ETS1, IRF2, TF, BACH1

Column: aging-08-2324-s003.xls-24down-04510_Focal_adhesion_32; aging-08-2324-s003.xls-48down-04510_Focal_adhesion_32
Caption: are co-regulated in each of the above-mentioned 376 pathways. The details are shown in **Table S-2**
Genes (18): GUCY2D, MYOD1, IRF7, TRIM63, MYCN, FOXI1, NFE2, PLXNA2, ZNF350, HES1, TF, IRF8, STAT4, PAX4, USP7, NKX2-1, SRF, RBPJ

Column: aging-08-2324-s003.xls-24down-04520_Adherens_junction_31
Caption: are co-regulated in each of the above-mentioned 376 pathways. The details are shown in **Table S-2**
Genes (17): REST, MYB, SRF, TAL1, STAT6, LHX3, SRY, RFX1, ELF1, CDX2, RBPJ, GLI1, GATA4, EN1, PATZ1, ALX4, TF

Column: aging-08-2324-s003.xls-24down-04660_T_cell_receptor_signaling_pathway_34
Caption: are co-regulated in each of the above-mentioned 376 pathways. The details are shown in **Table S-2**
Genes (21): ETS1, HMGA1, TF, TTF1, IRF7, GATA4, NANOG, MTF1, ELF2, SREBF1, TAL1, NKX2-1, IRF2, ETV4, PAX2, PPARA, MYOD1, TCF4, POU3F2, PAX5, STAT6

Column: aging-08-2324-s003.xls-24down-04722_Neurotrophin_signaling_pathway_32
Caption: are co-regulated in each of the above-mentioned 376 pathways. The details are shown in **Table S-2**
Genes (17): TF, SREBF1, TAL1, AIRE, ELF2, PPARG, CEBPZ, ATF1, SRY, IKZF1, FOXJ1, TCF3, STAT1, TEF, RFX1, PAX8, HMGA1

Column: aging-08-2324-s003.xls-24down-04810_Regulation_of_actin_cytoskeleton_23
Caption: are co-regulated in each of the above-mentioned 376 pathways. The details are shown in **Table S-2**
Genes (13): TP53, IKZF1, ZNF384, SMAD3, SRF, TF, ZIC3, GATA3, SMAD4, NKX2-1, SREBF1, GATA1, FOXO4

Column: aging-08-2324-s003.xls-24down-04910_Insulin_signaling_pathway_25
Caption: are co-regulated in each of the above-mentioned 376 pathways. The details are shown in **Table S-2**
Genes (14): LHX3, NR1H4, TF, SRY, ZNF219, POU3F2, NKX3-1, STAT5B, SREBF1, MTF1, PAX4, ELF2, TEF, HNF4A

Column: aging-08-2324-s003.xls-24down-04914_Progesterone-mediated_oocyte_maturation_40
Caption: are co-regulated in each of the above-mentioned 376 pathways. The details are shown in **Table S-2**
Genes (23): TP53, ZEB1, TBP, MEF2A, TCF3, BPTF, MEIS1, TBX5, GZF1, PPARG, FOXD3, LEF1, IRF8, RFX1, PAX4, ATF1, FOXF2, HMX1, MYB, AIRE, CCDC6, TF, LHX3

Column: aging-08-2324-s003.xls-24down-05012_Parkinson_s_disease_18; aging-08-2324-s003.xls-48down-05012_Parkinson_s_disease_18
Caption: are co-regulated in each of the above-mentioned 376 pathways. The details are shown in **Table S-2**
Genes (10): TF, LHX3, MYB, SRF, NFIL3, ZBTB14, YY1, ZNF143, NRF1, IRF7

Column: aging-08-2324-s003.xls-24down-05146_Amoebiasis_34; aging-08-2324-s003.xls-48down-05146_Amoebiasis_34
Caption: are co-regulated in each of the above-mentioned 376 pathways. The details are shown in **Table S-2**
Genes (20): HLF, NKX2-1, HOXA7, SOAT1, POU6F1, LHX3, MSX1, STAT6, TAL1, FOXF2, ATF3, POU3F2, CEBPA, SP1, NR1H4, SREBF1, HSF1, TCF4, TF, ELF2

Column: aging-08-2324-s003.xls-24down-05160_Hepatitis_C_37
Caption: are co-regulated in each of the above-mentioned 376 pathways. The details are shown in **Table S-2**
Genes (21): IRF8, STAT6, ELSPBP1, TF, IRF2, SOAT1, POU3F2, TAL1, SOX5, CDC5L, TEF, NF1, PBX1, AIRE, FOXF2, TRIM63, SRY, REST, ETS2, SREBF1, NR1H4

Column: aging-08-2324-s003.xls-24down-05200_Pathways_in_cancer_30
Caption: are co-regulated in each of the above-mentioned 376 pathways. The details are shown in **Table S-2**
Genes (20): ESRRA, CRX, ZIC3, ZBTB6, SPZ1, TF, TAL1, SOX5, FOXL1, SOAT1, USP7, NKX2-1, TBP, TCF12, IL6, STAT6, PAX4, GATA4, MSX1, PBX1

Column: aging-08-2324-s003.xls-24down-05211_Renal_cell_carcinoma_30; aging-08-2324-s003.xls-48down-05211_Renal_cell_carcinoma_30
Caption: are co-regulated in each of the above-mentioned 376 pathways. The details are shown in **Table S-2**
Genes (16): RBPJ, SOAT1, TF, PPARA, FOXJ1, NFE2, GATA4, FOXO4, BPTF, TBP, LHX3, PLXNA2, ZIC3, ELF2, FOXD3, TCF3

Column: aging-08-2324-s003.xls-24down-05212_Pancreatic_cancer_41
Caption: are co-regulated in each of the above-mentioned 376 pathways. The details are shown in **Table S-2**
Genes (21): HES1, FOXL1, RREB1, TBP, TCF4, FOXF2, FOXD3, FOXO4, ZIC3, SRY, GATA4, RFX1, LHX3, ZNF219, IKZF1, TF, TCF12, ZNF384, TAL1, MTF1, RBPJ

Column: aging-08-2324-s003.xls-24down-05218_Melanoma_36; aging-08-2324-s003.xls-48down-05218_Melanoma_36
Caption: are co-regulated in each of the above-mentioned 376 pathways. The details are shown in **Table S-2**
Genes (19): ALX4, ZIC3, ZBTB16, SMAD4, NFE2, TF, TAL1, SREBF1, LHX3, FOXO3, HOXA4, MYOD1, RBPJ, ZNF219, BPTF, GATA4, TRIM63, PEBP1, STAT4

Column: aging-08-2324-s003.xls-24down-05219_Bladder_cancer_8; aging-08-2324-s003.xls-48down-05219_Bladder_cancer_8
Caption: are co-regulated in each of the above-mentioned 376 pathways. The details are shown in **Table S-2**
Genes (5): TAL1, ZNF219, IRF1, TF, PPARA

Column: aging-08-2324-s003.xls-24down-05223_Non-small_cell_lung_cancer_27; aging-08-2324-s003.xls-48down-05223_Non-small_cell_lung_cancer_27
Caption: are co-regulated in each of the above-mentioned 376 pathways. The details are shown in **Table S-2**
Genes (16): TCF12, NANOG, AIRE, BPTF, FOXO4, TF, NKX2-1, LHX3, TP53, STAT4, SRY, HSF2, GATA4, ESRRA, TBP, PAX8

Column: aging-08-2324-s003.xls-24down-05340_Primary_immunodeficiency_18; aging-08-2324-s003.xls-48down-05340_Primary_immunodeficiency_18
Caption: are co-regulated in each of the above-mentioned 376 pathways. The details are shown in **Table S-2**
Genes (12): SREBF1, YY1, TF, ELF2, IRF2, TBX5, ZNF384, ETV4, XBP1, FOXO3, EGR1, ATF3

Column: aging-08-2324-s003.xls-24down-05410_Hypertrophic_cardiomyopathy_HCM_32; aging-08-2324-s003.xls-48down-05410_Hypertrophic_cardiomyopathy_HCM_32
Caption: are co-regulated in each of the above-mentioned 376 pathways. The details are shown in **Table S-2**
Genes (20): ZIC3, SPZ1, IRF7, RBPJ, ATF3, NF1, TTF1, TP53, POU1F1, SRF, TCF4, TBX5, PPARA, JUN, WT1, XBP1, TF, PBX1, MYOD1, MAZ

Column: aging-08-2324-s003.xls-24down-05414_Dilated_cardiomyopathy_38; aging-08-2324-s003.xls-48down-05414_Dilated_cardiomyopathy_38
Caption: are co-regulated in each of the above-mentioned 376 pathways. The details are shown in **Table S-2**
Genes (22): FOXC1, DR1, GZF1, XBP1, EGR2, LEF1, TCF4, NR1I2, PPARA, TP53, MSX1, TAL1, WT1, STAT3, SMAD3, REPIN1, ZIC3, SRF, ATF1, SPZ1, TBX5, TF

Column: aging-08-2324-s003.xls-48up-00053_Ascorbate_and_aldarate_metabolism_26
Caption: are co-regulated in each of the above-mentioned 376 pathways. The details are shown in **Table S-2**
Genes (18): MYCN, MEIS1, SMAD3, PAX2, POU1F1, TLX2, HOXA4, GATA3, TTF1, POU3F2, TCF4, IRF8, MYOD1, IRF1, MZF1, ZNF219, ZBTB16, SPZ1

Column: aging-08-2324-s003.xls-48up-00340_Histidine_metabolism_23
Caption: are co-regulated in each of the above-mentioned 376 pathways. The details are shown in **Table S-2**
Genes (13): SMAD3, SMAD4, TF, POU3F2, RFX1, FOXF2, GATA3, PPARG, PLXNA2, TCF4, MYB, MZF1, STAT5B

Column: aging-08-2324-s003.xls-48up-00511_Other_glycan_degradation_13
Caption: are co-regulated in each of the above-mentioned 376 pathways. The details are shown in **Table S-2**
Genes (11): FOXD3, TP53, MEF2A, TF, PEBP1, SP3, EGR2, ZNF350, NFIL3, NKX3-1, BACH2

Column: aging-08-2324-s003.xls-48up-00980_Metabolism_of_xenobiotics_by_cytochrome_P450_15
Caption: are co-regulated in each of the above-mentioned 376 pathways. The details are shown in **Table S-2**
Genes (11): IKZF1, CEBPB, TLX2, TF, ZIC1, SRF, ESRRA, TNFRSF25, FOXO3, ELSPBP1, TTF1

Column: aging-08-2324-s003.xls-48up-00982_Drug_metabolism_-_cytochrome_P450_13
Caption: are co-regulated in each of the above-mentioned 376 pathways. The details are shown in **Table S-2**
Genes (8): FOXO3, NFE2L1, ESRRA, CEBPB, RFX1, TF, FOXO4, IKZF1

Column: aging-08-2324-s003.xls-48up-03013_RNA_transport_23
Caption: are co-regulated in each of the above-mentioned 376 pathways. The details are shown in **Table S-2**
Genes (14): TF, FOXO3, ZIC3, PAX4, MYB, LEF1, TAL1, PBX1, TCF4, EN1, ZNF143, YY1, TBX5, BACH1

Column: aging-08-2324-s003.xls-48up-04120_Ubiquitin_mediated_proteolysis_37
Caption: are co-regulated in each of the above-mentioned 376 pathways. The details are shown in **Table S-2**
Genes (23): BACH1, WT1, PAX6, POU3F2, NFIL3, HLF, ZNF628, NRF1, SOAT1, LEF1, MAX, ATF1, IRF2, STAT5B, STAT1, YY1, MYB, SOX5, ZNF143, AR, TF, CEBPB, SRY

Column: aging-08-2324-s003.xls-48up-04146_Peroxisome_20
Caption: are co-regulated in each of the above-mentioned 376 pathways. The details are shown in **Table S-2**
Genes (12): IKZF1, CEBPA, WT1, TF, NF1, SMAD4, TCF4, FOXQ1, NFE2, IRF2, PPARA, SP1

Column: aging-08-2324-s003.xls-48down-00120_Primary_bile_acid_biosynthesis_19
Caption: are co-regulated in each of the above-mentioned 376 pathways. The details are shown in **Table S-2**
Genes (11): TF, NR6A1, PEBP1, HSF1, STAT5B, EGR4, FOXO3, MEIS1, ETS1, ZNF384, GZF1

Column: aging-08-2324-s003.xls-48down-00230_Purine_metabolism_23
Caption: are co-regulated in each of the above-mentioned 376 pathways. The details are shown in **Table S-2**
Genes (14): STAT6, RFX1, ONECUT1, ETS1, TCF12, HMGA1, SOAT1, TBX5, CEBPA, LEF1, MEF2A, STAT4, TF, ETV4

Column: aging-08-2324-s003.xls-48down-00510_N-Glycan_biosynthesis_17
Caption: are co-regulated in each of the above-mentioned 376 pathways. The details are shown in **Table S-2**
Genes (11): EGR1, REST, SOX5, SMAD3, STAT5B, ETV4, MAX, TF, PBX1, ETS2, HSF1

Column: aging-08-2324-s003.xls-48down-00561_Glycerolipid_metabolism_15
Caption: are co-regulated in each of the above-mentioned 376 pathways. The details are shown in **Table S-2**
Genes (8): RFX1, GFI1, HSF1, DR1, TF, HSF2, GATA3, ESRRA

Column: aging-08-2324-s003.xls-48down-00590_Arachidonic_acid_metabolism_21
Caption: are co-regulated in each of the above-mentioned 376 pathways. The details are shown in **Table S-2**
Genes (12): ZIC3, STAT3, PPARG, TF, DR1, FOXO4, RFX1, SRF, SOAT1, MAF, NFE2, MYC

Column: aging-08-2324-s003.xls-48down-00910_Nitrogen_metabolism_20
Caption: are co-regulated in each of the above-mentioned 376 pathways. The details are shown in **Table S-2**
Genes (13): MTF1, ATF3, CEBPA, FOXD3, TF, FOXO3, PAX4, ZIC1, SMAD4, EGR2, DDIT3, ETS1, TCF4

Column: aging-08-2324-s003.xls-48down-00970_Aminoacyl-tRNA_biosynthesis_7
Caption: are co-regulated in each of the above-mentioned 376 pathways. The details are shown in **Table S-2**
Genes (5): STAT3, MEIS1, DDIT3, SMAD3, TF

Column: aging-08-2324-s003.xls-48down-01100_Metabolic_pathways_8
Caption: are co-regulated in each of the above-mentioned 376 pathways. The details are shown in **Table S-2**
Genes (7): SF1, SOAT1, TF, HNF4A, GATA1, RFX1, NR6A1

Column: aging-08-2324-s003.xls-48down-02010_ABC_transporters_25
Caption: are co-regulated in each of the above-mentioned 376 pathways. The details are shown in **Table S-2**
Genes (14): TF, IRF7, EN1, TBP, STAT5A, SOX5, FOXD3, LEF1, TCF12, HNF4A, PLXNA2, IKZF1, HSF2, SOAT1

Column: aging-08-2324-s003.xls-48down-04010_MAPK_signaling_pathway_22
Caption: are co-regulated in each of the above-mentioned 376 pathways. The details are shown in **Table S-2**
Genes (15): SPZ1, STAT6, ZIC3, TBX5, SRF, EGR1, PAX5, EGR4, TF, PAX3, TP53, GUCY2D, STAT1, GATA4, STAT5A

Column: aging-08-2324-s003.xls-48down-04080_Neuroactive_ligand-receptor_interaction_28
Caption: are co-regulated in each of the above-mentioned 376 pathways. The details are shown in **Table S-2**
Genes (15): HOXA4, GATA1, ZBTB6, HMGA1, MYOD1, NR6A1, PAX9, PDX1, TF, ETV4, DBP, EGR2, IRF2, LHX3, TCF12

Column: aging-08-2324-s003.xls-48down-04141_Protein_processing_in_endoplasmic_reticulum_23
Caption: are co-regulated in each of the above-mentioned 376 pathways. The details are shown in **Table S-2**
Genes (13): FOXF2, HOXA4, POU1F1, SP1, TF, PAX5, SOX5, HES1, ZEB1, PBX1, HSF1, PAX8, HIF1A

Column: aging-08-2324-s003.xls-48down-04142_Lysosome_23
Caption: are co-regulated in each of the above-mentioned 376 pathways. The details are shown in **Table S-2**
Genes (14): TF, E4F1, GC, STAT3, PPARA, LEF1, USF2, POU3F2, SOAT1, PAX2, LHX3, RUNX1, SREBF1, BPTF

Column: aging-08-2324-s003.xls-48down-04144_Endocytosis_28
Caption: are co-regulated in each of the above-mentioned 376 pathways. The details are shown in **Table S-2**
Genes (19): ZBTB6, ETS1, PEBP1, SOAT1, STAT5B, SP1, STAT4, HLF, TF, IL6, TCF12, GATA2, HSF1, EN1, PAX4, TAL1, REST, USP7, SMAD3

Column: aging-08-2324-s003.xls-48down-04310_Wnt_signaling_pathway_29
Caption: are co-regulated in each of the above-mentioned 376 pathways. The details are shown in **Table S-2**
Genes (19): GZF1, LEF1, STAT6, TF, ZNF219, PITX2, TCF4, SP3, NR1H4, RFX1, REPIN1, SRF, ATF1, MAZ, NKX2-1, ZNF384, PAX4, SREBF1, CRX

Column: aging-08-2324-s003.xls-48down-04350_TGF-beta_signaling_pathway_43
Caption: are co-regulated in each of the above-mentioned 376 pathways. The details are shown in **Table S-2**
Genes (24): ETS2, VSX2, ATF1, MAF, FOXD3, NKX2-1, CEBPB, NFIL3, ZNF384, ZBTB6, TF, FOXA2, RBPJ, MSX1, CDC5L, ZBTB14, TCF4, ELSPBP1, HOXA4, TBP, FOXF2, FOXO4, FOXO3, DDIT3

Column: aging-08-2324-s003.xls-48down-04380_Osteoclast_differentiation_34
Caption: are co-regulated in each of the above-mentioned 376 pathways. The details are shown in **Table S-2**
Genes (19): MEIS1, ETS2, MTF1, PAX3, TRIM63, TCF12, PEBP1, ZIC1, TF, JUN, ELF2, HIC1, SOAT1, STAT5B, TAL1, IRF7, ELF1, MAX, STAT1

Column: aging-08-2324-s003.xls-48down-04520_Adherens_junction_33
Caption: are co-regulated in each of the above-mentioned 376 pathways. The details are shown in **Table S-2**
Genes (18): GLI1, NR6A1, ELSPBP1, GATA4, TAL1, STAT6, RBPJ, TF, ALX4, ZBTB14, ZBTB6, LHX3, RFX1, GC, SRF, EN1, E4F1, REST

Column: aging-08-2324-s003.xls-48down-04620_Toll-like_receptor_signaling_pathway_30
Caption: are co-regulated in each of the above-mentioned 376 pathways. The details are shown in **Table S-2**
Genes (16): BACH1, PAX3, TF, TAL1, ETS2, RUNX1, ATF3, SMAD3, CEBPZ, FOXL1, RFX1, ETV4, HSF2, IRF2, MAX, STAT3

Column: aging-08-2324-s003.xls-48down-04630_Jak-STAT_signaling_pathway_28
Caption: are co-regulated in each of the above-mentioned 376 pathways. The details are shown in **Table S-2**
Genes (17): PPARG, GATA1, TF, TCF4, ELF2, STAT1, FOXD1, SRY, STAT3, MAF, TRIM63, ETS2, PLXNA2, STAT5B, IRF1, SOAT1, PAX2

Column: aging-08-2324-s003.xls-48down-04640_Hematopoietic_cell_lineage_28
Caption: are co-regulated in each of the above-mentioned 376 pathways. The details are shown in **Table S-2**
Genes (17): GFI1B, STAT3, NFE2, PAX9, SREBF1, ATF3, ZIC1, EGR2, YY1, RFX1, FOXO4, TF, FOXO3, FOXJ1, TBX5, ETV4, GATA1

Column: aging-08-2324-s003.xls-48down-04660_T_cell_receptor_signaling_pathway_33
Caption: are co-regulated in each of the above-mentioned 376 pathways. The details are shown in **Table S-2**
Genes (20): NKX2-1, ETV4, MTF1, PPARA, JUN, TF, HMGA1, ETS1, TAL1, POU3F2, GATA4, IRF7, SMAD3, TCF4, SREBF1, ALX4, MYOD1, EGR2, NANOG, STAT6

Column: aging-08-2324-s003.xls-48down-04662_B_cell_receptor_signaling_pathway_24
Caption: are co-regulated in each of the above-mentioned 376 pathways. The details are shown in **Table S-2**
Genes (13): ELF2, TAL1, NANOG, PAX3, EGR1, SREBF1, TF, PAX5, STAT6, ETV4, RUNX1, TBX5, SMAD4

Column: aging-08-2324-s003.xls-48down-04666_Fc_gamma_R-mediated_phagocytosis_43
Caption: are co-regulated in each of the above-mentioned 376 pathways. The details are shown in **Table S-2**
Genes (23): TAL1, NFE2, PEBP1, HOXA3, ZNF219, HLF, WT1, ETV4, SMAD4, GUCY2D, CEBPZ, TF, PLXNA2, ALX4, PAX3, MYB, LHX3, E4F1, RBPJ, SREBF1, ATF4, ELF2, TCF12

Column: aging-08-2324-s003.xls-48down-04670_Leukocyte_transendothelial_migration_36
Caption: are co-regulated in each of the above-mentioned 376 pathways. The details are shown in **Table S-2**
Genes (19): POU3F2, PAX4, GUCY2D, HIC1, ZNF350, ZEB1, ATF4, TAL1, USP7, LHX3, ELF1, ZNF384, PATZ1, NFE2, SP1, SOX5, REST, PAX2, TF

Column: aging-08-2324-s003.xls-48down-04962_Vasopressin-regulated_water_reabsorption_30
Caption: are co-regulated in each of the above-mentioned 376 pathways. The details are shown in **Table S-2**
Genes (18): SP1, XBP1, TBX5, ZBTB6, DR1, HOXA3, TF, NF1, PBX1, STAT3, STAT6, PPARA, TLX2, TCF4, HNF4A, MYCN, ETV4, ZNF350

Column: aging-08-2324-s003.xls-48down-04971_Gastric_acid_secretion_31
Caption: are co-regulated in each of the above-mentioned 376 pathways. The details are shown in **Table S-2**
Genes (19): SPZ1, RFX1, NR6A1, HLF, MYCN, SOAT1, ELF1, TF, TCF3, HOXA7, NFE2L1, NANOG, CEBPB, ARID5B, FOXN1, ELF2, TP53, SP3, MYC

Column: aging-08-2324-s003.xls-48down-04974_Protein_digestion_and_absorption_29
Caption: are co-regulated in each of the above-mentioned 376 pathways. The details are shown in **Table S-2**
Genes (20): RBPJ, ATF1, SF1, TF, HOXA7, CEBPA, IRF7, TAL1, MAX, HSF1, TCF12, TCF4, NF1, STAT1, WT1, SRF, TBX5, ZNF384, FOXO4, STAT6

Column: aging-08-2324-s003.xls-48down-04977_Vitamin_digestion_and_absorption_12
Caption: are co-regulated in each of the above-mentioned 376 pathways. The details are shown in **Table S-2**
Genes (8): STAT5A, IKZF1, TF, POU1F1, LHX3, PLXNA2, RFX1, NKX3-1

Column: aging-08-2324-s003.xls-48down-05145_Toxoplasmosis_24
Caption: are co-regulated in each of the above-mentioned 376 pathways. The details are shown in **Table S-2**
Genes (14): ELSPBP1, FOXD3, FOXM1, TAL1, SOAT1, TF, PAX4, TBX5, ATF3, RFX1, ZNF384, NKX2-1, PPARG, PLXNA2

Column: aging-08-2324-s003.xls-48down-05200_Pathways_in_cancer_31
Caption: are co-regulated in each of the above-mentioned 376 pathways. The details are shown in **Table S-2**
Genes (18): USP7, NKX2-1, FOXO4, TCF12, FOXL1, ESRRA, RBPJ, TCF3, PLXNA2, SOAT1, TF, GATA4, SOX5, REST, LHX3, TAL1, NANOG, CRX

Column: aging-08-2324-s003.xls-48down-05217_Basal_cell_carcinoma_26
Caption: are co-regulated in each of the above-mentioned 376 pathways. The details are shown in **Table S-2**
Genes (14): ZBTB14, DR1, USP7, ZNF219, ZBTB6, FOXL1, EBF1, TCF4, TF, ZNF350, GLI1, CCDC6, LEF1, SREBF1

Column: aging-08-2324-s003.xls-48down-05320_Autoimmune_thyroid_disease_24
Caption: are co-regulated in each of the above-mentioned 376 pathways. The details are shown in **Table S-2**
Genes (14): FOXL1, ZNF384, SOAT1, IRF2, FOXC1, ETV4, STAT4, ZBTB6, TF, STAT3, PAX6, CREB1, HLF, HMGA1

Column: aging-08-2324-s003.xls-48down-05322_Systemic_lupus_erythematosus_24
Caption: are co-regulated in each of the above-mentioned 376 pathways. The details are shown in **Table S-2**
Genes (15): GATA2, TBP, TF, PAX6, ZNF384, EGR3, VSX2, GATA4, SOAT1, CDX2, PLXNA2, CREB1, STAT3, PATZ1, MYOD1
